Paper: PMC12569681
Source: Rummagene, which extracts columns of genes from supplementary tables. Genes are given as human symbols even where the study used another organism, and not in the table's order.

Column: au5c00691_si_001.pdf-0-Page
Genes (13): RPS23, RPS13, RPS15, RPS27, RPS18, RPS21, RPS19, RPS20, RPS25, RPS26, RPS16, RPS17, RPS24
